Paper: PMC13581431
Gene lists read by software from the paper's tables and supplementary files (Rummagene). Names were converted to human gene symbols, whatever the organism studied; row order is not kept.

Column: PPL-178-e71103-s001.pdf-6-Unnamed_0
Genes (5): PLAC8, SUPT20H, C5, C7, C6
